Paper: PMC11142148
Gene lists read by software from the paper's tables and supplementary files (Rummagene). Names were converted to human gene symbols, whatever the organism studied; row order is not kept.

Column: NIHPP2024.05.22.595271v1-supplement-1.pdf-2-Gene
Genes (26): ABCD2, ADIPOQ, AIFM2, AOC3, AQP7, ASPNAT, CDO1, CIDEC, FABP4, FZD4, G0S2, HEPACAM, KLB, LEP, LGALS12, LIPE, LPL, PDE3B, PLAAT3, PLAAT5, PLIN1, PLIN4, PPP1R1A, PRKAR2B, RBP4, TRARG1

Column: NIHPP2024.05.22.595271v1-supplement-1.pdf-3-Unnamed_1
Genes (21): ACVR1C, AGPAT2, AKR1C2, ARHGEF6, CCDC69, FADS3, GLYAT, GPAM, GYG2, KCNIP2, KIAA0408, MCAM, MLXIPL, MRAS, MTARC1, PCK1, PFKFB1, PNPLA2, RHOQ, SLC29A4, TLN2
